Source: Rummagene, which extracts columns of genes from supplementary tables. Genes are given as human symbols even where the study used another organism, and not in the table's order.

Genes (548): A1CF, ABCC1, ABI2, ACRV1, ACTC1, ADAM11, ADCY9, ADD2, ADGRA2, ADGRL2, ADRA2B, AGO1, AGPS, AKT3, ALG9, AMBRA1, AMD1, ANKFY1, ANKRD12, ANKRD28, ARF4, ARID2, ARID4A, ARIH1, ARL6IP1, ARRB1, ASB14, ASXL1, ATG4A, ATG7, ATP2B2, ATRN, ATXN1, ATXN7, AVPI1, BACE1, BASP1, BCL2L1, BCR, BEND3, BICRA, BLOC1S4, BMPR2, BMS1, BRCA1, BRWD1, BTN2A1, BTN2A2, BZW1, C1orf21, C1orf226, C5orf22, C6orf62, CA7, CACNB4, CACNG7, CADM1, CADM3, CALN1, CALU, CAMK2D, CAND1, CAPZA1, CCDC186, CCDC43, CCDC80, CCL16, CCNP, CCNT2, CCSER2, CCT4, CDC73, CDH20, CDKL1, CERT1, CFAP263, CGGBP1, CHAMP1, CHD3, CHSY3, CKAP4, CLASP2, CLCN6, CLIP3, CNN3, CNOT7, CNOT8, CNPPD1, COL1A2, COL2A1, COQ10A, COXFA4, CPEB2, CRLS1, CRY2, CSMD3, CTDSP2, CTDSPL, CTDSPL2, CTSB, CUL5, CYTH3, DACH1, DDIT4, DGKD, DIRAS1, DLGAP2, DNAH3, DNAJC5, DNMT3A, DPP8, DPYSL2, ECSIT, EED, EEF1AKMT3, EGFR, EGR3, EHD1, EIF2B2, EIF4E, EIF4EBP2, ELFN2, ELOVL7, EPHA3, ERBB4, ESRRG, EXOSC2, EXTL3, FAM120A, FAM131B, FAM168A, FAM168B, FAM53C, FBXL14, FBXL7, FBXO28, FBXW2, FGFR4, FLRT2, FMC1-LUC7L2, FNDC4, FOXN3, FRMD4B, FSAF1, FXN, FXR1, G3BP2, GABBR1, GABRA1, GAL3ST3, GALNT3, GATA6, GATAD2B, GGA2, GGT7, GINS3, GJC1, GLG1, GLI3, GMEB1, GOLGB1, GOSR1, GPBP1, GPR61, GREM1, GRIN2A, GRIN2B, GRP, GSE1, GSPT1, HAP1, HBP1, HCN1, HDLBP, HECTD3, HECW2, HERPUD2, HHIP, HIP1, HMG20A, HNRNPUL2, HPCAL4, HS3ST5, HYCC2, IARS1, IDE, IDS, IFT56, IGF1R, IGLON5, IGSF8, IKBKE, IMP4, INSIG2, IPO11, IPO7, IRS1, IRS2, ITCH, ITGA9, ITGB8, ITPKC, JADE1, KBTBD2, KCNA6, KCNB1, KCNJ2, KCNJ6, KCTD7, KDM3B, KDM6B, KDM7A, KIF13A, KIF16B, KLF12, KLF4, KLHL14, KLHL18, KLHL28, KMT2A, KMT2D, KMT5A, KPNA1, KPNA6, KSR1, LEMD3, LENG1, LIF, LIMD1, LNX2, LPP, LRP10, LRRC1, LRRC40, LRRC59, LRRC8B, LRTM2, LSM12, LTN1, LUC7L2, MAFG, MAP1B, MAP3K9, MAP4, MAPK10, MAPK4, MAPKAP1, MARF1, MAU2, MBD2, MED12L, MED13L, MEGF9, MEMO1, MFRP, MIER2, MIOS, MIS12, MKNK1, MOB1B, MPZL3, MRGBP, NCOR1, NDFIP2, NDST1, NECAB1, NFAT5, NFATC2, NFATC2IP, NFIA, NFIB, NFIC, NIPAL3, NKD1, NLGN2, NOL7, NOTCH3, NOVA2, NR1H2, NR2C1, NR4A3, NREP, NT5DC1, NUCKS1, NUDCD3, NUDT8, NXT2, OGT, ONECUT2, ORAI1, OSBPL11, OSBPL5, OST4, OTUD7A, OXR1, PABPN1, PAK2, PAN2, PAPPA, PARD6B, PARP1, PARVA, PATL1, PAX6, PBX3, PCDH1, PCGF5, PDE4A, PDE4B, PDE4D, PDXDC1, PFN2, PGM3, PHACTR4, PHAF1, PHF21A, PHOX2B, PIAS1, PICALM, PIGH, PIK3CB, PIK3CD, PIK3R3, PIM1, PITPNA, PKIA, PKP2, PLAG1, PLCB1, PLEC, PLP2, PLXNA1, POGK, POLE4, POLH, POTEG, POTEM, POU5F1B, POU6F1, PPARGC1B, PPFIA3, PPIF, PPIL6, PPL, PPP1R2, PPP4R1, PRKCB, PRMT2, PRR13, PRXL2A, PSEN1, PSME3, PTAR1, PTPMT1, PURB, PYURF, RAB11FIP4, RAB11FIP5, RAB4A, RAB5B, RAB5IF, RAD54L2, RAF1, RALGAPA2, RASL11B, RB1, RBBP4, RBFOX1, RBFOX3, RBMS1, RBMS3, RCC2, RELB, RETREG2, REXO1, RGS7BP, RIMKLA, RIPPLY3, RNF141, RNF144A, RNF150, RNF168, RNF19B, RNF20, RNF24, RPS6KB1, RRAS2, RSBN1, RSBN1L, RSPRY1, RYBP, RYK, S100A2, SACK1B, SATB1, SCN2B, SCRN2, SCRT1, SEC23IP, SEMA4C, SEMA6D, SEPTIN8, SERP1, SERTAD3, SGK1, SH2D5, SH3GLB1, SHANK2, SHANK3, SHISA6, SHOC1, SKP1, SLC16A7, SLC22A23, SLC25A15, SLC25A16, SLC25A37, SLC35A5, SLC38A2, SLC38A4, SLC4A4, SLC4A5, SLC5A3, SLC6A9, SLC8A3, SLIT1, SMARCD1, SMG1, SMG6, SMIM12, SMNDC1, SMYD5, SNCA, SOCS2, SOCS7, SORT1, SOX6, SP1, SPAG9, SPATA2, SPOPL, SPTY2D1, SQSTM1, SRGAP2, SRI, SRRM3, SRSF1, SS18L2, SSX2IP, STIM2, STIMATE, STK11, STOX2, STRN, STRN3, STX5, SURF4, SUSD6, SYNJ2BP, SYT13, SZT2, TAB2, TADA2B, TAF1, TAFA1, TAL1, TASOR, TBC1D30, TCERG1, TCF12, TCF4, TDRP, TENT5C, TFRC, TGFBR2, TGIF2-RAB5IF, TIMM50, TLCD2, TLNRD1, TMED9, TMEM120B, TMEM154, TMEM178B, TMEM26, TMEM65, TNK2, TNRC6A, TNRC6B, TRIM33, TRIM67, TRIP11, TRMT13, TSNARE1, TSPOAP1, TTC16, U2SURP, UBE2D3, UBE2G1, UBE2K, UBLCP1, UBQLN4, UBXN2B, UHMK1, ULK2, USF3, USP9X, VCL, VDAC1, VDAC3, VMA21, VPS26A, VPS4A, VSTM4, VTI1A, WAPL, WASF3, WDFY2, WDR47, WDR82, WDTC1, WIPF2, WNT2B, WWP1, XIAP, XPO7, YOD1, ZBTB20, ZBTB22, ZBTB3, ZBTB38, ZBTB7C, ZC3H4, ZFAND4, ZFHX3, ZFP91, ZMAT3, ZMIZ1, ZNF148, ZNF212, ZNF24, ZNF395, ZNF593, ZNF609, ZNF652, ZNF704, ZNF75A, ZNF805, ZSCAN29
Column: ANDR-14-2166-s001.xlsx-TargetScan7-Ortholog_of_target_gene

Genes (211): AAK1, ABI2, ACOD1, ACP6, ADD2, AGO1, ALPK3, ALS2, ANKRD52, AP1AR, AP4B1, ARL10, ATG12, ATG2A, BCL2L2, BMP2, BMP8A, BMP8B, C15orf61, C1orf21, C1orf210, C6orf89, CADM4, CALN1, CAMKK2, CBL, CBX5, CD226, CD3G, CDC20B, CDC42BPA, CDCA7L, CHIT1, COQ10B, CREBRF, CRLF3, CSNK1G1, CSNK1G2, CSRNP3, CTDP1, CUEDC1, DACT1, DCAF12, DCBLD2, DCX, DDI2, DENND2B, DSCAM, DUSP8, DYNC1LI2, DYRK1A, EIF4G3, FAHD2A, FANCA, FBXL20, FCRLB, FKBP5, FOSL2, FOXG1, FRMPD4, FZD5, GFPT1, GNAT1, GOLT1A, GRB2, GRIK3, GRSF1, GSTM4, H3-3B, HAPSTR1, HDDC2, HNRNPA1, HSPA12A, IGF1, IGF1R, IL1RAPL1, IL6ST, IMPG1, IPO9, IQSEC2, JADE2, KCND1, KDSR, KIF26B, KIF2A, KPNA6, KSR1, LAS1L, LDLRAD2, LENG9, LNPEP, MAP2K6, MAPK1, MAPK1IP1L, MARCHF6, MED12L, MED19, MEF2D, METTL4, MNAT1, MOCS1, MROH8, MRTFB, NEUROD1, NFKBIA, NFRKB, NHSL3, NOVA2, NPAS4, NSFL1C, NUFIP2, NUP155, NXPE3, OTUB2, PAG1, PAPOLG, PAX8, PDE1B, PDIA4, PDIK1L, PDPK1, PEF1, PER2, PEX2, PHF7, PITPNA, PIWIL2, PLAGL2, PRIM2, PSD3, PTCHD1, PTPRT, PTRH2, QSER1, RAB10, RAB11A, RAB15, RASGRF1, RBMS1, RBMS3, RCC2, REST, RIMS4, RIT1, RNF144B, RSPH4A, RTN2, SACK1F, SAMD1, SAMD8, SAR1A, SARM1, SBDS, SCAMP2, SCN5A, SDAD1, SERINC1, SFT2D3, SGCZ, SHANK3, SIX5, SKP2, SLC2A14, SLC2A3, SLC30A8, SLC38A1, SOBP, SOX6, SOX7, SRSF10, SUFU, SYT12, TAF1, TBX6, TCF23, TENT4B, TFCP2L1, TLK2, TLR8, TMCO1, TMED7-TICAM2, TMEM245, TOB2, TOGARAM1, TOLLIP, TRABD2B, TRAF3, TSPAN17, UBE2W, UBQLN4, UCK1, UMPS, VANGL1, VAT1, VAT1L, VIRMA, WBP2, WDR37, WDR97, WWC2, XPO5, YY1, ZBTB20, ZDHHC9, ZFP36L2, ZFPM2, ZKSCAN1, ZNF335, ZNF507, ZNF514, ZNF652
Column: ANDR-14-2166-s007.xlsx-TargetScan7-Ortholog_of_target_gene

Genes (2074): AAK1, AARS2, ABCA10, ABCA5, ABCB11, ABCB7, ABCF1, ABCF3, ABCG1, ABCG2, ABHD10, ABHD13, ABHD15, ABHD18, ABHD5, ABL2, ACAD11, ACO1, ACOX1, ACP1, ACP6, ACVR1C, ACVR2B, ADAM17, ADAMTS15, ADAMTS4, ADAP2, ADAT2, ADD1, ADGRA3, ADGRF1, ADGRF4, ADGRF5, ADO, ADPRH, ADRA1A, ADSL, AFAP1L1, AFG1L, AFG2A, AGAP2, AGER, AGFG1, AGO1, AGTRAP, AHCTF1, AHRR, AIMP1, AIRIM, AK2, AKAP11, AKAP19, AKR1C2, AKR7A2, AKT1, AKT2, AKT3, ALDH18A1, ALDH3B1, ALDH6A1, ALDH9A1, ALDOA, ALDOC, ALG14, ALG6, ALKBH7, ALOX5, ALPK3, AMER1, AMER2, AMMECR1, AMMECR1L, AMOT, ANAPC16, ANG, ANKFY1, ANKRD10, ANKRD20A1, ANKRD27, ANKRD33B, ANKS6, ANXA11, AP3B2, AP3S2, AP4S1, AP5B1, APLN, APLNR, APLP2, APOL3, APOOL, APP, AQP6, AQR, ARCN1, ARF6, ARFGEF1, ARHGAP26, ARHGAP29, ARHGAP42, ARHGEF2, ARHGEF40, ARIH1, ARIH2, ARK2C, ARL1, ARL10, ARL11, ARL15, ARL4C, ARL5A, ARL5C, ARPIN-AP3S2, ARPP19, ARRB1, ARSB, ARSG, ART3, ART4, ASAH1, ASAH2, ASAH2B, ASB1, ASB11, ASB13, ASB5, ASB7, ASCC1, ASGR1, ASH1L, ASIC1, ASIC4, ASMTL, ASNS, ASNSD1, ASPNAT, ATF7IP, ATG2A, ATL2, ATL3, ATMIN, ATOH8, ATP10B, ATP12A, ATP1B3, ATP2B1, ATP2C1, ATP5MF-PTCD1, ATP5MJ, ATP5PB, ATP6V0E1, ATP7A, ATP8A1, ATP8A2, ATPAF1, ATRNL1, ATXN1, ATXN1L, ATXN7, ATXN7L3B, B3GAT3, B4GALT5, B4GALT6, BAZ2A, BCAS2, BCDIN3D, BCKDK, BCL10, BCL11B, BCL2L15, BCL2L2, BCLAF1, BCLAF3, BDP1, BEND4, BEND6, BEX2, BHLHE40, BHLHE41, BICC1, BID, BIRC3, BLOC1S6, BLTP3A, BMAL2, BMP2K, BMP6, BMP8A, BMPR1A, BPHL, BRCA2, BRCC3, BRD3, BRIP1, BRMS1L, BRWD1, BTD, BTN2A1, BTN2A2, BUB1, C10orf53, C12orf60, C18orf32, C19orf25, C1GALT1, C1QTNF7, C1S, C1orf116, C1orf21, C1orf226, C2CD4A, C2orf68, C2orf72, C3orf18, C4orf33, C5orf15, C5orf46, C6orf47, C7orf25, C9orf152, C9orf57, CA5B, CA8, CABP7, CACHD1, CACNB4, CACNG8, CACUL1, CADM4, CALCOCO2, CALD1, CALHM2, CALHM5, CALM1, CALML4, CALN1, CAMK2N1, CAMK4, CAMKMT, CAMSAP1, CAND1, CAPG, CAPN11, CAPN5, CAPRIN1, CAPZA2, CASP10, CASP9, CBL, CBX1, CBX2, CBX5, CBX6, CBX7, CBY3, CCBE1, CCDC117, CCDC125, CCDC134, CCDC149, CCDC174, CCDC71, CCDC80, CCDC9, CCDC93, CCL16, CCL18, CCL24, CCN1, CCNG2, CCNQ, CCNT1, CCNT2, CCPG1, CCR1, CCR7, CCS, CCSER2, CD109, CD300LB, CD38, CD47, CD55, CD59, CD6, CD72, CD84, CDC23, CDC40, CDC42, CDC42EP1, CDC42SE1, CDC50A, CDC5L, CDC73, CDCA5, CDK13, CDK14, CDKL2, CDKN2AIP, CDS2, CDYL2, CEBPA, CEBPG, CELA3A, CEMP1, CENPA, CENPI, CENPL, CEP15, CEP350, CEP44, CEP78, CERCAM, CERS3, CERS6, CES4A, CFAP68, CFAP97, CFAP97D1, CFL2, CGN, CGNL1, CHD1L, CHD7, CHDH, CHM, CHN1, CHRDL1, CHRFAM7A, CHRM2, CHRNA7, CHRNA9, CHRND, CHST14, CIMIP5, CIMIP6, CKAP2L, CKS1B, CLCN5, CLDN11, CLDN8, CLEC17A, CLEC2B, CLEC2D, CLEC5A, CLEC7A, CLMN, CLNK, CLSPN, CLU, CLVS2, CMKLR1, CMTM4, CMTR1, CNBP, CNKSR3, CNNM3, CNNM4, CNPY1, CNR2, CNTNAP2, COA4, COG6, COL17A1, COL27A1, COL28A1, COL5A1, COL5A2, COL6A6, COLEC10, COMMD8, COP1, COPZ1, COQ7, CORO1C, COX18, COX4I1, COX7B, COX7C, CPNE3, CPS1, CRBN, CREBBP, CREBL2, CREG2, CRP, CRTAP, CRX, CSGALNACT1, CSMD2, CSTF1, CSTF2T, CTBS, CTDNEP1, CTH, CTNNA3, CTPS2, CTRC, CUL4A, CUL9, CXCL5, CXCR5, CYB5R4, CYCS, CYP1A1, CYP27B1, CYP3A5, CYP4F3, CYP4X1, CYSLTR2, CYTH2, DACH2, DACT1, DCAF10, DCAF4L1, DCAF8, DCC, DCHS1, DCHS2, DCP2, DCPS, DCT, DCTD, DCTN5, DCUN1D3, DCUN1D5, DCX, DDAH2, DDHD1, DDI2, DDOST, DDR2, DDTL, DDX17, DDX3X, DDX42, DDX46, DDX5, DDX51, DENND1A, DENND5A, DENND5B, DENR, DEPDC1, DEPP1, DEPTOR, DERL3, DESI1, DESI2, DFFA, DHRS12, DHRS13, DIS3, DKK3, DLD, DLGAP3, DLX3, DLX6, DMBX1, DMD, DNAAF10, DNAH3, DNAI4, DNAJB13, DNAJB14, DNAJB4, DNAJC10, DNAJC3, DNAJC6, DNASE1L2, DNMT3A, DOCK3, DOCK4, DPM1, DPPA3, DPY19L1, DPY19L3, DPYD, DPYSL3, DQX1, DR1, DRAXIN, DRC8, DSC2, DSC3, DSEL, DSN1, DUSP10, DUSP14, DUSP28, DUSP3, DUSP6, DUXA, DYNLL2, DYRK1A, E2F6, EBPL, ECM2, EDEM1, EDEM3, EDRF1, EFHC1, EFNA5, EGR3, EHD3, EIF2B2, EIF3F, EIF3M, EIF4B, EIF4E3, EIF5, ELF4, ELK3, ELK4, ELMOD3, ELOVL5, ELP1, ELP2, EMB, EMILIN2, EMP1, EMX1, ENC1, ENPP4, ENPP5, ENY2, EPB41L2, EPB41L5, EPCIP, EPDR1, EPG5, EPHA5, EPHA6, EPHX2, EPM2AIP1, EPOR, EPS8, ERCC2, ERG28, ERI2, ERLIN2, ESAM, ESCO1, ESCO2, ESRP2, ESRRB, ETFBKMT, ETNK1, ETS1, ETV1, EVI2B, EVX1, EXOC4, EXOC6B, EYS, F11, F3, F9, FADS1, FADS2, FADS6, FAF1, FAIM2, FAM171B, FAM184B, FAM221B, FAM227B, FAM241A, FAM3C, FAM53C, FAM81A, FAM91A1, FANCE, FANCM, FAR1, FAT3, FAXC, FBLN7, FBXL13, FBXL17, FBXL20, FBXL22, FBXO32, FBXO38, FBXO42, FBXW2, FCGR2B, FCHO2, FCRL1, FECH, FER, FFAR2, FGB, FGF11, FGFBP2, FGFBP3, FIBIN, FIG4, FIGN, FKBP10, FKBP15, FKBP9, FLAD1, FLRT2, FLT1, FLVCR1, FNBP1L, FNDC4, FOCAD, FOSL2, FOXA1, FOXB1, FOXD1, FOXD4, FOXD4L1, FOXD4L3, FOXD4L6, FOXG1, FOXJ2, FOXK2, FOXL2NB, FOXN2, FOXP2, FRK, FRMD8, FRRS1L, FSIP2, FSTL4, FSTL5, FTO, FYRD1, FYTTD1, G3BP1, G6PC1, GAB2, GAB3, GABPB2, GABRB1, GABRE, GADL1, GAL3ST3, GALNT15, GALNT9, GAN, GAPVD1, GAREM1, GARIN1A, GATA6, GATAD1, GBP4, GBP6, GCC1, GCC2, GCH1, GCNA, GCNT2, GCNT3, GDAP1, GDAP2, GDF6, GDF9, GDI2, GDNF, GDPGP1, GFER, GFM1, GFPT1, GFRA1, GGA2, GGT7, GHITM, GHR, GID4, GID8, GIGYF2, GIN1, GINS3, GINS4, GIPR, GIT2, GJD3, GK, GK5, GLDN, GLRA3, GLRX2, GLUL, GLYAT, GLYATL1, GLYR1, GM2A, GMEB1, GMEB2, GMPS, GNAI3, GNB1L, GNG11, GNG4, GNL3L, GNPDA1, GNPDA2, GOLGA1, GOLGA7B, GOSR2, GP1BA, GPALPP1, GPC6, GPM6B, GPR137C, GPR15, GPR153, GPR161, GPR173, GPR176, GPR34, GPR35, GPR37, GPR37L1, GPR61, GPR63, GPRASP1, GPRIN3, GRAMD1B, GRAMD2A, GREM1, GREM2, GRIA1, GRID2, GRIN2A, GRIN2B, GRK1, GRK3, GRK6, GRM4, GRM6, GRWD1, GSDMC, GSG1L, GSTO2, GTF3C1, GTF3C6, GTPBP8, GUCY1A1, GYPE, H2AZ2, H2BC15, H3C10, HAUS6, HBS1L, HCN1, HCN4, HDAC8, HEATR5A, HECA, HECTD3, HECW2, HEMK2, HERC4, HERC6, HES6, HES7, HEXIM1, HEYL, HHAT, HIF1AN, HINFP, HIP1, HIPK1, HLA-A, HLA-DPA1, HLA-DPB1, HMGCS1, HMGN3, HMX1, HNRNPR, HOGA1, HOMER1, HOXB7, HOXD1, HOXD13, HOXD9, HPS1, HPSE2, HRNR, HS2ST1, HS3ST1, HS3ST3B1, HSD11B1, HSF2, HSP90B1, HSPA13, HSPB7, HSPG2, HTRA4, HUNK, HUWE1, ICE2, IER5, IFI44L, IFIT2, IFT57, IFT70A, IGF2R, IGFBP5, IGSF8, IKZF3, IL16, IL17D, IL17RD, IL1RAP, IL33R, IL34, IL5RA, ILDR1, ILF2, ILRUN, IMPA1, IMPACT, ING1, INIP, INO80D, INSIG1, INSIG2, IPMK, IPO5, IPO7, IPO9, IQCC, IQGAP1, IRAK1BP1, IRF2BP2, IRS2, ISCA2, ISL2, ISX, ITCH, ITFG2, ITGA11, ITGA2, ITGA3, ITGA4, ITGA6, ITGAL, ITGB1, ITGBL1, ITIH5, ITPR2, IYD, JADE1, JADE2, JAGN1, JAKMIP2, JAM3, JCAD, JDP2, JMY, JPH2, KAT7, KATNAL1, KBTBD12, KCNAB2, KCND3, KCNE1, KCNIP2, KCNJ10, KCNJ2, KCNJ9, KCNK10, KCNK12, KCNK13, KCNK15, KCNK6, KCTD15, KCTD21, KCTD8, KDELR1, KDM3B, KDM5A, KDM5D, KHNYN, KIAA0319, KIAA0586, KIAA1143, KIAA1549, KICS2, KIF26B, KIF2A, KIF5A, KIF5B, KIN, KIRREL1, KLF2, KLF8, KLHDC10, KLHDC8A, KLHL18, KLHL21, KLHL23, KLHL24, KLHL27, KLHL31, KLHL32, KLHL36, KLHL38, KLHL6, KLLN, KMT2A, KMT2C, KMT5A, KPNA6, KPNB1, KRABD2, KREMEN1, KSR2, KXD1, L2HGDH, LACC1, LAMC1, LAS1L, LAT2, LATS2, LAX1, LCA5, LCOR, LDHA, LDLRAD1, LDLRAD4, LEF1, LGI2, LHX9, LIF, LIFR, LIMD1, LIN28A, LIN54, LIN7A, LIPN, LITAF, LIX1L, LMBR1, LMBR1L, LNPK, LONRF2, LONRF3, LOXL4, LRATD2, LRCH3, LRIF1, LRP10, LRPAP1, LRRC2, LRRC34, LRRC40, LRRC56, LRRC8B, LRRIQ1, LSAMP, LSM14A, LSM2, LST1, LTBR, LTO1, LURAP1, LUZP2, LYPLA1, LYRM2, LYSET, LYSMD3, MAF, MAFB, MAFF, MAK16, MAML1, MAN1A2, MAN2A2, MAP2K6, MAP7, MAP7D3, MAP9, MAPDA, MAPK1, MAPK10, MAPK14, MAPKAPK2, MAPKBP1, MARCHF6, MARCHF8, MARCKS, MASP1, MAST4, MBD1, MBD5, MBLAC2, MBNL3, MCM3AP, MCM4, MCM9, MCMDC2, MCOLN2, MCRS1, MDM2, MDM4, MECP2, MED28, MED7, MEF2C, MEGF8, MEIOC, MEIS1, METAP1, METRN, METTL14, METTL15, METTL21A, METTL24, METTL6, METTL8, MEX3D, MFF, MFSD8, MGA, MGAT4C, MIA3, MICOS10, MID1, MINAR2, MINDY2, MINDY3, MKI67, MKLN1, MLEC, MLLT11, MMADHC, MMP17, MMP19, MOB3C, MOCS1, MOGAT2, MORN4, MPRIP, MRAS, MRFAP1L1, MRGPRX2, MRNIP, MRO, MRPL10, MRPL12, MRPL17, MRPL3, MRPL49, MRPL57, MRPS16, MRPS18B, MRPS27, MRPS30, MRPS5, MRS2, MSANTD3, MSC, MSRB1, MSTN, MT1A, MT1F, MTARC1, MTDH, MTF1, MTFMT, MTHFD1, MTHFD1L, MTIF2, MTMR12, MTMR7, MTO1, MTRR, MUC13, MUC19, MVB12B, MXI1, MYC, MYCL, MYDGF, MYF5, MYLK3, MYO18B, MYO1A, MYO5A, MYRF, MYT1L, N4BP2L1, N4BP3, NAA30, NAA38, NAAA, NAIP, NAPEPLD, NAT10, NBEAL1, NCAPG2, NCAPH, NCKAP1, NCOA4, NCR3LG1, NDRG4, NDST1, NDUFS1, NEBL, NECAP1, NECTIN1, NEDD1, NEMP1, NETO1, NEU3, NEURL1B, NF2, NFAT5, NFIC, NFRKB, NHERF2, NHLRC2, NIN, NIPA1, NLK, NME6, NMT1, NNAT, NOD1, NOL3, NOL6, NOL9, NOX1, NOX5, NPAP1, NPR1, NPY2R, NR2E1, NR6A1, NRG1, NRG2, NRXN1, NSD1, NSL1, NTNG1, NTPCR, NUCB1, NUCKS1, NUDCD2, NUDCD3, NUDT21, NUDT3, NUFIP2, NUP205, NUP214, NUP85, NUP98, NWD2, NXT2, OGT, OIP5, OIT3, OMA1, ONECUT2, OPCML, OR11A1, OR1L8, OR51E2, OR56A4, ORMDL3, OSBPL10, OSR1, OSTM1, OSTN, OTUD3, OTULINL, OXNAD1, OXR1, OXTR, P2RX1, P2RY13, PABIR1, PADI1, PAICS, PAIP2B, PAK1IP1, PAN2, PANK1, PANK3, PAPLN, PAPPA, PAQR3, PAQR5, PAQR8, PAQR9, PARL, PARVA, PATE2, PCARE, PCDH18, PCDHB15, PCGF5, PCID2, PCK2, PCMT1, PCNX2, PCP4L1, PCSK1, PCSK6, PCSK7, PCSK9, PDCD6IP, PDCL, PDE3A, PDE3B, PDE4B, PDE7B, PDE8B, PDGFRA, PDIK1L, PDK1, PDK3, PDPK1, PDPR, PDS5A, PDXK, PEF1, PELI2, PEX11B, PEX13, PEX2, PEX5, PEX5L, PFAS, PFKFB2, PFKFB3, PGAP1, PGAP4, PGAP6, PGM2L1, PGM3, PGPEP1, PHACTR2, PHACTR4, PHB2, PHC2, PHC3, PHF1, PHF13, PHF19, PHF21A, PHF8, PHGDH, PHKA1, PHKG2, PHYH, PIANP, PIAS1, PIAS2, PIGP, PIK3R3, PIK3R5, PIKFYVE, PIP4K2B, PIP4K2C, PKHD1L1, PKIA, PLA2G12A, PLA2G2C, PLA2G7, PLAG1, PLCL1, PLD1, PLEKHA1, PLEKHA2, PLEKHA3, PLEKHA8, PLEKHG4, PLEKHG7, PLEKHH2, PLEKHO1, PLEKHO2, PLN, PLPPR5, PLSCR1, PLXNA2, PLXNA3, PLXNB1, PMP22, PNMA8A, PNRC1, PNRC2, PODNL1, POFUT3, POGK, POGLUT3, POLR1E, POLR2D, POLR3A, POLR3G, POMGNT1, POP7, POU2AF1, POU2F1, PPARA, PPFIA4, PPIC, PPID, PPIG, PPIL4, PPIP5K2, PPL, PPM1A, PPM1E, PPM1L, PPM1M, PPP1CB, PPP1R12C, PPP1R15B, PPP1R2, PPP1R3B, PPP1R3E, PPP2R5D, PRAMEF5, PRAMEF6, PRELID2, PRICKLE1, PRKAA2, PRLR, PRMT3, PRMT9, PRNP, PROB1, PROSER1, PROX1, PROX2, PRPF38A, PRR15L, PRRG1, PRRX1, PRSS12, PRSS16, PRSS21, PRSS35, PSAP, PSD4, PSG9, PSMA5, PSMB5, PSMB9, PSMD12, PTBP2, PTBP3, PTCD1, PTCD2, PTCH2, PTCHD4, PTGFRN, PTGR2, PTK6, PTP4A1, PTPN18, PTPN20, PTPRF, PTPRT, PUM2, PURA, PURB, PURG, PXMP4, PXYLP1, PYGO1, QDPR, QKI, QNG1, QTMAN, QTRT2, RAB10, RAB11A, RAB11B, RAB11FIP5, RAB19, RAB21, RAB23, RAB27B, RAB32, RAB39B, RAB3C, RAB3IP, RAB41, RAB5A, RAB8A, RABAC1, RABL3, RAD54L, RAET1E, RANGAP1, RAP1A, RAP1B, RAP1GAP2, RAP2B, RARS2, RASAL2, RASGRP1, RASSF2, RASSF6, RAVER2, RBL1, RBL2, RBM11, RBM14, RBM15B, RBM23, RBM27, RBM28, RBM33, RBM41, RBM4B, RBMS2, RCAN1, RCN2, RDH13, RECK, REEP5, REL, RELA, RESF1, RETREG1, RFLNB, RGP1, RGPD4, RGPD5, RGPD6, RGPD8, RGS17, RGS9BP, RHBDD1, RHOQ, RIDA, RIMOC1, RIMS3, RIPK1, RIPK4, RIPPLY3, RLIM, RMP24, RMP64, RNASE6, RNF11, RNF115, RNF138, RNF144A, RNF144B, RNF167, RNF169, RNF182, RNF19B, RNF2, RNF20, RNF41, RNF43, RNF44, RPAP2, RPE, RPF2, RPL10A, RPL17-C18orf32, RPL36A, RPL37, RPL37A, RPP30, RPS23, RPS24, RPS6KA3, RPS6KA5, RPS6KB1, RPS8, RPUSD1, RRAGD, RRM1, RRN3, RRP15, RRP8, RSBN1, RSBN1L, RSKR, RSPH3, RSPH4A, RTCB, RTL6, RTL8B, RTP1, RUVBL1, RWDD1, RYK, S100A7A, SACK1A, SACK1B, SACK1F, SAMD14, SAMD5, SAMTOR, SAR1B, SCAF4, SCAI, SCARA5, SCG3, SCML4, SCN3A, SCN3B, SCN7A, SCN9A, SCO1, SCRN1, SDC4, SDR9C7, SEC14L2, SEC22A, SEC22C, SEC23IP, SEC24A, SELENOI, SEMA3G, SENP2, SENP6, SERPINH1, SERTAD1, SERTAD4, SESTD1, SETD3, SETD7, SEZ6L, SF3B3, SFMBT1, SGIP1, SGPL1, SH3BP2, SH3BP5L, SH3PXD2A, SH3PXD2B, SH3TC2, SHC4, SHCBP1, SHE, SHISA9, SHMT1, SIGIRR, SIM1, SIPA1, SIPA1L2, SIRAL2, SLA, SLC10A2, SLC12A5, SLC12A6, SLC14A1, SLC16A2, SLC16A3, SLC16A7, SLC1A2, SLC22A2, SLC22A23, SLC22A8, SLC24A2, SLC24A4, SLC25A36, SLC25A4, SLC25A44, SLC25A45, SLC25A48, SLC26A2, SLC26A7, SLC26A9, SLC28A3, SLC2A4, SLC2A9, SLC30A4, SLC30A5, SLC30A9, SLC35B1, SLC35D2, SLC35D4, SLC35F5, SLC35G1, SLC35H1, SLC38A1, SLC39A1, SLC39A10, SLC39A6, SLC44A1, SLC4A1, SLC4A7, SLC5A3, SLC5A6, SLC67A2, SLC6A7, SLC7A11, SLC7A2, SLC7A6, SLC8A1, SLCO5A1, SLF1, SLFN11, SLFN12, SLFN13, SLFN5, SLIT1, SLX4IP, SMAD4, SMAD6, SMARCA5, SMARCC1, SMC2, SMIM3, SMLR1, SMU1, SMYD4, SND1, SNORC, SNRPD3, SNRPE, SNTB1, SNX1, SNX2, SNX27, SNX30, SNX4, SOCS4, SOD2, SORCS1, SORT1, SOX11, SOX12, SOX6, SP140L, SP4, SP5, SP6, SP7, SP8, SPATA6L, SPATS2, SPATS2L, SPDYA, SPECC1L, SPIB, SPIN4, SPN, SPOCK1, SPOUT1, SPRED1, SPRED2, SPRING1, SPRR2B, SPRTN, SPRY3, SPTBN1, SPTLC2, SRD5A1, SRFBP1, SRGAP2, SRL, SRP72, SRRM5, SRSF1, SRSF9, SSC5D, SSH2, SSRP1, SSTR2, ST3GAL1, ST6GAL1, STAG2, STAM2, STAMBPL1, STARD7, STARD8, STAT3, STC1, STEAP1, STIM2, STK17A, STK24, STK25, STK35, STK38L, STK40, STN1, STOML2, STON2, STRBP, STRIP2, STRN, STS, STUM, STX11, STX17, STX2, STX3, STX4, STX7, STYK1, STYX, SUGT1, SULT1B1, SUMF1, SUN1, SUN2, SUSD1, SUSD6, SUV39H2, SV2B, SYAP1, SYNDIG1L, SYNE2, SYNGAP1, SYNJ2BP, SYNM, SYNPO, SYNRG, SYT14, SYT7, SZRD1, SZT2, TAB2, TACC2, TACR2, TAF11, TAF1D, TAF8, TAGLN2, TANGO2, TAOK1, TAP2, TAPBP, TAS2R5, TASL, TASOR, TBC1D1, TBC1D12, TBC1D28, TBCK, TBKBP1, TBL1X, TBX20, TBX3, TCEAL4, TCEANC2, TCF21, TCF4, TCHP, TCIM, TCIRG1, TCN2, TDG, TDRD1, TDRD6, TEAD3, TENT4B, TEX19, TEX2, TFAM, TFAP2E, TFCP2L1, TFG, TGFBI, TGM1, THAP6, THBS2, THUMPD1, TIAL1, TIFAB, TIGD2, TIGD6, TIGD7, TIGIT, TIMELESS, TIMM10, TIMM21, TIMM50, TIMM8B, TIRAP, TKT, TLCD5, TLN2, TLR4, TLR6, TLR7, TLR8, TLX2, TM6SF1, TMBIM6, TMC2, TMCC1, TMCC3, TMED5, TMEM123, TMEM127, TMEM132B, TMEM135, TMEM150C, TMEM154, TMEM167A, TMEM178A, TMEM178B, TMEM184A, TMEM184B, TMEM184C, TMEM185B, TMEM192, TMEM216, TMEM220, TMEM231, TMEM248, TMEM252, TMEM255A, TMEM259, TMEM37, TMEM47, TMEM50A, TMEM53, TMEM64, TMEM92, TMOD2, TMPO, TMPPE, TMX1, TNFAIP3, TNFAIP8, TNIK, TNNI1, TNPO1, TNRC6B, TNS4, TOB2, TOM1L2, TOR1AIP1, TP53RK, TPBG, TPGS2, TPT1, TRA2B, TRAF6, TRAM2, TRAPPC11, TRDN, TRHDE, TRIM10, TRIM13, TRIM25, TRIM35, TRIM38, TRIM39, TRIM40, TRIM44, TRIM50, TRIM52, TRIM56, TRIM6, TRIM62, TRIM71, TROAP, TRPV3, TRUB2, TSHZ2, TSKU, TSLIG3B, TSPAN1, TSPAN11, TSPAN14, TSPAN31, TSPAN6, TSR2, TTC14, TTC39B, TTC4, TTC9, TTC9C, TTI2, TTL, TTPAL, TUBA4A, TUFM, TULP4, TVP23C, TXNIP, TXNRD2, TYRO3, TYW2, UAP1, UBD, UBE2D2, UBE2D3, UBE2J1, UBE2K, UBE2W, UBN2, UBR5, UBXN7, UCHL3, UCHL5, UCN2, UEVLD, UGT2A3, UGT3A1, UHMK1, UMPS, UNC119B, UNC5CL, UNC5D, UPF3A, URB1, USP15, USP3, USP31, USP36, USP37, USP46, USP49, USP5, USP6NL, USP8, USP9X, UTP11, UTP4, UTS2B, VAMP4, VANGL1, VAPB, VAV2, VCAN, VCPIP1, VEGFC, VEZF1, VGLL3, VIL1, VLDLR, VPS13D, VPS25, VPS29, VPS37A, VSTM2A, VTA1, VWC2L, VXN, WBP11, WBP1L, WDFY1, WDR13, WDR26, WDR41, WDR53, WDR7, WDR72, WDR73, WDR91, WEE1, WIF1, WIPF1, WIPF2, WNT2B, WRN, WSB1, WSCD1, WWC2, WWP2, XK, XKR7, XRCC2, YAF2, YEATS2, YIPF4, YIPF6, ZBED4, ZBTB12, ZBTB18, ZBTB20, ZBTB37, ZBTB39, ZBTB4, ZBTB40, ZBTB44, ZBTB47, ZBTB8B, ZC3H11A, ZC3H6, ZC3H8, ZCCHC4, ZFHX2, ZFP30, ZFP91, ZFX, ZHX1, ZHX3, ZKSCAN1, ZKSCAN2, ZKSCAN3, ZKSCAN4, ZMYM4, ZNF10, ZNF132, ZNF134, ZNF146, ZNF175, ZNF189, ZNF233, ZNF236, ZNF248, ZNF264, ZNF28, ZNF280D, ZNF319, ZNF331, ZNF337, ZNF33A, ZNF37A, ZNF385D, ZNF394, ZNF417, ZNF431, ZNF432, ZNF436, ZNF441, ZNF445, ZNF451, ZNF460, ZNF462, ZNF468, ZNF473, ZNF48, ZNF483, ZNF490, ZNF525, ZNF527, ZNF543, ZNF556, ZNF559, ZNF585B, ZNF587B, ZNF606, ZNF607, ZNF619, ZNF624, ZNF629, ZNF639, ZNF641, ZNF660, ZNF678, ZNF695, ZNF696, ZNF70, ZNF701, ZNF704, ZNF706, ZNF74, ZNF740, ZNF766, ZNF772, ZNF776, ZNF780B, ZNF790, ZNF792, ZNF813, ZNF845, ZNF860, ZNF875, ZNRF3, ZPR1, ZRANB1, ZRANB3, ZSCAN16, ZSCAN2, ZSCAN9, ZSWIM5, ZWINT, ZXDC
Column: ANDR-14-2166-s006.xlsx-TargetScan7-Ortholog_of_target_gene

Paper: PMC13592056
